Paper: PMC13669344 (part 11 of 11)
Gene lists read by software from the paper's tables and supplementary files (Rummagene). Names were converted to human gene symbols, whatever the organism studied; row order is not kept.

Column: 41467_2026_76814_MOESM8_ESM.xlsx-Lipid_metabolism_gene_sign-Unnamed_1
Genes (392): ABCA1, ABCA10, ABCA12, ABCA13, ABCA2, ABCA3, ABCA4, ABCA5, ABCA6, ABCA7, ABCA8, ABCA9, ABCB1, ABCB11, ABCB4, ABCC1, ABCC2, ABCC3, ABCC4, ABCD1, ABCD3, ABCG1, ABCG4, ABCG5, ABCG8, ABHD5, ACACA, ACACB, ACE, ACSL1, ACSL3, ACSL4, ACVR1C, ADIPOQ, AGT, AGTR1, AGTR2, AKR1C1, AKR1C4, AKT1, AKT2, ALKBH7, ANGPTL3, ANO3, ANO4, ANO6, ANO7, ANO9, ANXA1, ANXA2, ANXA9, APOA1, APOA2, APOA4, APOA5, APOB, APOBR, APOC1, APOC2, APOC3, APOC4, APOD, APOE, APOF, APOH, APOL1, APOL2, APOL3, APOL4, APOL5, APOL6, APOLD1, APOM, APOO, AQP9, ARV1, ATP10A, ATP10B, ATP10D, ATP11A, ATP11B, ATP11C, ATP5PF, ATP8A1, ATP8A2, ATP8B1, ATP8B2, ATP8B3, ATP8B4, ATP9A, ATP9B, B4GALNT1, BDKRB2, BMP6, BSCL2, C1QTNF1, C2CD2L, C3, CAV1, CD36, CDC50A, CDC50B, CEACAM1, CEL, CERT1, CES1, CETP, CFHR4, CFTR, CHKA, CIDEA, CLN8, CLU, CPT1A, CPT1B, CPT2, CPTP, CRH, CRHR1, CROT, CRP, CRY1, CYP19A1, CYP4A11, CYP4F2, DGAT1, DGAT2, DISP3, DRD2, DRD3, DRD4, DYSF, EDN1, EGF, EHD1, ENPP1, EPRS1, ERFE, ESYT1, ESYT2, ESYT3, FABP1, FABP2, FABP3, FABP4, FABP6, FBXW7, FFAR2, FITM1, FITM2, FTO, FZD4, GAL, GALR1, GDF9, GHRL, GLTP, GLTPD2, GM2A, GOT2, GPS2, GRAMD1A, GRAMD1B, GRAMD1C, GULP1, HDLBP, HEXB, HILPDA, HNRNPK, IKBKE, IL1B, IL6, INHBA, IRS2, ITGAV, ITGB3, KCNN4, KDM5B, LAMTOR1, LBP, LCAT, LCN1, LCN12, LDLR, LDLRAP1, LEP, LIMA1, LIPC, LIPG, LPA, LPL, LRAT, LRP1, LRP10, LRP6, MAP2K6, MEST, MFSD2A, MFSD2B, MID1IP1, MIF, MSR1, MTTP, MYB, NCOA1, NCOA2, NCOR1, NFKB1, NFKBIA, NKX3-1, NMB, NME4, NMUR2, NOS2, NPC1, NPC1L1, NPC2, NR1H2, NR1H3, NR1H4, NRIP1, NTSR1, NUS1, OC90, OSBP, OSBP2, OSBPL10, OSBPL11, OSBPL1A, OSBPL2, OSBPL3, OSBPL5, OSBPL6, OSBPL7, OSBPL8, OSBPL9, OXT, P2RX4, P2RX7, PCSK9, PCTP, PDZD8, PITPNA, PITPNB, PITPNC1, PITPNM1, PITPNM2, PLA2G10, PLA2G12A, PLA2G12B, PLA2G1B, PLA2G2A, PLA2G2C, PLA2G2D, PLA2G2E, PLA2G2F, PLA2G3, PLA2G4A, PLA2G4F, PLA2G5, PLA2G6, PLA2R1, PLEKHA3, PLEKHA8, PLIN2, PLIN5, PLSCR1, PLSCR2, PLSCR3, PLSCR4, PLSCR5, PLTP, PNLIP, PNPLA2, PNPLA8, POMC, PON1, PPARA, PPARD, PPARG, PRELID1, PRELID2, PRELID3A, PRELID3B, PRKAA2, PRKAB2, PRKAG2, PRKCD, PRKN, PROCA1, PSAP, PTCH1, PTPN11, PTPN2, RBP4, RELCH, REN, RETN, RFT1, RPS6KB1, RXRA, SCARB1, SCARB2, SCP2, SCP2D1, SELENOM, SERAC1, SERPINA5, SFTPA1, SGPP1, SHH, SIGMAR1, SIRT1, SLC10A1, SLC10A2, SLC10A3, SLC10A4, SLC10A5, SLC10A6, SLC10A7, SLC22A9, SLC25A17, SLC25A20, SLC27A1, SLC27A2, SLC27A3, SLC27A4, SLC27A5, SLC27A6, SLC4A1, SLC51A, SLC51B, SLC5A8, SLC66A2, SLCO1A2, SLCO1B1, SLCO1B3, SLCO1C1, SLCO2A1, SLCO2B1, SLCO3A1, SMIM22, SOAT1, SOAT2, SPNS1, SPNS2, SPNS3, SPP1, SPX, SQLE, SREBF2, SSTR4, STAR, STARD10, STARD3, STARD4, STARD5, STARD6, STAT5B, STOML1, STOML2, STRA6, STX12, SYK, SYT7, TAC1, TEX2, THBS1, THRSP, TIPE3, TMF1, TNF, TNFRSF11A, TNFSF11, TRIAP1, TSPO, TTC39B, TTPA, UGCG, VAMP7, VLDLR, VPS4A, VPS4B, VPS51, VSTM2A, XKR4, XKR5, XKR6, XKR7, XKR8, XKR9, ZC3H12A

Column: 41467_2026_76814_MOESM8_ESM.xlsx-Lipid_metabolism_gene_sign-Unnamed_2
Genes (68): ABCA1, ABCG1, ABHD5, ACACB, ACVR1C, ALKBH7, ANGPTL3, APOA1, APOB, APOC4, APOE, B4GALNT1, BSCL2, C3, CAV1, CD36, CIDEA, CRP, CRY1, DGAT1, DGAT2, DYSF, EHD1, ENPP1, FBXW7, FFAR2, FITM1, FITM2, FTO, GM2A, HEXB, HILPDA, IKBKE, IL1B, IL6, ITGAV, ITGB3, LEP, LPL, MEST, MSR1, NFKB1, NFKBIA, NR1H2, NR1H3, NRIP1, OSBPL11, OSBPL8, PLA2G10, PLIN2, PLIN5, PNPLA2, PPARA, PPARD, PPARG, PTPN2, SCARB1, SIRT1, SMIM22, SOAT1, SQLE, SREBF2, STARD4, STAT5B, TNF, TTC39B, VSTM2A, ZC3H12A

Column: 41467_2026_76814_MOESM8_ESM.xlsx-Lipid_metabolism_gene_sign-Unnamed_3
Genes (45): ABCA1, ABCA2, ABCA4, ABCA7, ABCB1, ABCB4, ABCC1, ANO3, ANO4, ANO6, ANO7, ANO9, ATP10A, ATP10B, ATP10D, ATP11A, ATP11B, ATP11C, ATP8A1, ATP8A2, ATP8B1, ATP8B2, ATP8B3, ATP8B4, ATP9A, ATP9B, CDC50A, CDC50B, KCNN4, P2RX7, PLSCR1, PLSCR2, PLSCR3, PLSCR4, PLSCR5, PRKCD, RFT1, SLC4A1, SLC66A2, XKR4, XKR5, XKR6, XKR7, XKR8, XKR9

Column: 41467_2026_76814_MOESM8_ESM.xlsx-Lipid_metabolism_gene_sign-Unnamed_4
Genes (135): ABCA1, ABCA12, ABCA2, ABCB4, ABCD1, ABCG1, ABCG5, ABCG8, ABHD4, ABHD5, ACACA, ACOX1, ACOX2, ACOX3, ACOXL, ACSM1, ACSM2A, ACSM3, ADORA1, AKR1C1, ANGPTL3, ANGPTL4, ANGPTL8, APOA1, APOA2, APOA4, APOA5, APOB, APOC2, APOC3, APOC4, APOE, APOM, ASGR2, C1QTNF3, CAV1, CAV3, CD24, CEBPA, CERT1, CETP, COMMD9, CYP39A1, CYP7A1, CYP7B1, DGAT1, DGAT2, DISP3, EHD1, EPHX2, FABP3, FABP4, FBXW7, FGFR4, FITM2, G6PC1, GCKR, GIP, GOT1, GPAM, GPIHBP1, GRAMD1B, HDAC9, HNF4A, IL18, INS, INSIG1, IRS2, LAMTOR1, LCAT, LDLR, LDLRAP1, LIMA1, LIPC, LIPG, LPL, LRP5, MALL, MALRD1, MED13, MLXIPL, MTTP, MYLIP, NFE2L1, NPC1, NPC2, NR1D1, NR1D2, NR1H2, NR1H3, NR1H4, NR1I2, NR1I3, NR5A2, NUS1, ORMDL1, ORMDL2, ORMDL3, PCSK9, PLA2G10, PLA2G12B, PLSCR3, PNPLA1, PNPLA2, PNPLA3, PNPLA4, PNPLA5, POLD1, PPARG, PRKAA1, PRKAA2, RALY, RBP1, RCN3, RORA, RTN4, SCARB1, SEC24A, SESN2, SIRT1, SLC25A27, SOAT1, SOAT2, SREBF2, THADA, TLCD1, TLCD2, TM6SF2, TMEM97, TTC39B, USF1, USF2, VDR, XBP1, ZBTB20

Column: 41467_2026_76814_MOESM8_ESM.xlsx-Lipid_metabolism_gene_sign-Unnamed_5
Genes (424): ABCA2, ABHD12, ABHD16A, ABHD3, ABHD4, ABHD5, ABHD6, ACHE, ACP6, ACSL3, ADGRF5, AGAP2, AGK, AGPAT1, AGPAT2, AGPAT3, AGPAT4, AGPAT5, AJUBA, ALDH5A1, ALOX15, ALPI, AMBRA1, ANGPTL3, APOA1, APOA2, APOA4, APOA5, APOC1, APOC2, ARF1, ARF3, ATG14, ATM, BMX, BPNT1, BPNT2, CAPN2, CCKBR, CCL19, CCL21, CCR7, CD19, CD81, CDC42, CDIPT, CDS1, CDS2, CEPT1, CETP, CHAT, CHKA, CHKB, CHPT1, CHRM5, CISH, CLN8, CPNE1, CPNE3, CPNE6, CPNE7, CRLS1, CSF1R, CSNK2A1, CSNK2A2, CSNK2B, CWH43, DAB2IP, DBI, DDHD1, DDHD2, DGKA, DGKE, DGKH, DGKQ, DGKZ, DHDDS, DOLK, DOLPP1, DPAGT1, DPM1, DPM2, DPM3, EFR3A, EFR3B, ENPP2, ENPP6, ENPP7, EPHA8, ETNK1, ETNK2, ETNPPL, FABP3, FABP5, FADS1, FAR1, FDFT1, FDPS, FGF2, FGFR3, FGR, FIG4, FITM1, FITM2, FLT1, FLT3, FPR2, GALR2, GATA6, GDE1, GDPD1, GDPD3, GGPS1, GNB3, GNPAT, GPAA1, GPAM, GPAT2, GPAT3, GPAT4, GPCPD1, GPD1, GPD1L, GPLD1, GPX4, HADHA, HADHB, HDHD5, HEXB, HMGCS1, HMGCS2, HTR2A, HTR2B, HTR2C, HYCC1, HYCC2, IDH1, IDI1, IDI2, IMPA1, IMPA2, INPP1, INPP4A, INPP4B, INPP5A, INPP5B, INPP5D, INPP5E, INPP5F, INPP5J, INPP5K, INPPL1, IP6K1, IP6K2, IP6K3, IPMK, IRS1, ISYNA1, KIT, KLF4, LCAT, LCLAT1, LDLR, LGALS13, LIPC, LIPG, LIPH, LIPI, LPCAT1, LPCAT2, LPCAT3, LPCAT4, LPGAT1, LPIN1, LPIN2, LPIN3, LPL, LYN, MBOAT1, MBOAT2, MBOAT7, MECP2, MFSD2A, MPPE1, MTM1, MTMR1, MTMR12, MTMR14, MTMR2, MTMR3, MTMR4, MTMR6, MTMR7, MTMR8, MTMR9, MVD, MVK, NAPEPLD, NKX2-1, NOD2, NR1H4, NUS1, OC90, OCRL, OSBPL10, OSBPL5, OSBPL8, P2RY12, PAFAH1B1, PCSK9, PCTP, PCYT1A, PCYT1B, PCYT2, PDGFA, PDGFB, PDGFRA, PDGFRB, PEMT, PGAP1, PGAP2, PGAP3, PGP, PGS1, PHOSPHO1, PI4K2A, PI4K2B, PI4KA, PI4KB, PIGA, PIGB, PIGC, PIGF, PIGG, PIGH, PIGK, PIGL, PIGM, PIGN, PIGO, PIGP, PIGQ, PIGS, PIGT, PIGU, PIGV, PIGW, PIGX, PIGY, PIGZ, PIK3C2A, PIK3C2B, PIK3C2G, PIK3C3, PIK3CA, PIK3CB, PIK3CD, PIK3CG, PIK3IP1, PIK3R1, PIK3R2, PIK3R3, PIK3R4, PIK3R5, PIK3R6, PIKFYVE, PIP4K2A, PIP4K2B, PIP4K2C, PIP4P1, PIP4P2, PIP5K1A, PIP5K1B, PIP5K1C, PIP5KL1, PISD, PITPNM1, PITPNM2, PITPNM3, PLA1A, PLA2G10, PLA2G12A, PLA2G12B, PLA2G15, PLA2G1B, PLA2G2A, PLA2G2C, PLA2G2D, PLA2G2E, PLA2G2F, PLA2G3, PLA2G4A, PLA2G4B, PLA2G4C, PLA2G4D, PLA2G4E, PLA2G4F, PLA2G5, PLA2G6, PLA2G7, PLAA, PLAAT1, PLAAT2, PLAAT3, PLAAT4, PLAAT5, PLB1, PLBD1, PLCB1, PLCB2, PLCD1, PLCD4, PLCG1, PLCG2, PLCH2, PLD1, PLD2, PLD6, PLEK, PLEKHA1, PLEKHA2, PLEKHA3, PLEKHA4, PLEKHA8, PLPP1, PLPP2, PLPP3, PLPP4, PLPP5, PLPPR1, PLPPR2, PLPPR3, PLPPR4, PLPPR5, PLSCR1, PMVK, PNLIPRP2, PNPLA3, PNPLA6, PNPLA8, PON1, PPARD, PRDX6, PRKCD, PRKD1, PROCA1, PTDSS1, PTDSS2, PTEN, PTK2, PTK2B, PTPMT1, PTPN13, PYURF, RAB14, RAB38, RAB4A, RAB5A, RUBCN, RUFY1, SACM1L, SAMD8, SBF1, SCARB1, SELENOI, SERAC1, SERINC1, SERINC2, SERINC3, SERINC4, SERINC5, SGMS1, SGMS2, SGPP1, SH3YL1, SLA2, SLC27A1, SLC44A1, SLC44A2, SLC44A3, SLC44A4, SLC44A5, SMG1, SMPD1, SMPD2, SMPD3, SMPD4, SMPDL3B, SNCA, SOCS1, SOCS2, SOCS3, SOCS4, SOCS5, SOCS6, SOCS7, SPHK2, SPTLC1, SPTLC2, SRC, SRD5A3, STARD10, STARD7, STOML2, SYNJ1, SYNJ2, TAMM41, TEK, TGFB1, THEM5, TIPE3, TMEM150A, TMEM38B, TMEM86B, TPTE2, TTC7A, TTC7B, VAC14, VAV2, VAV3, WASHC1, WDR81, WDR91, ZP3

Column: 41467_2026_76814_MOESM8_ESM.xlsx-Lipid_metabolism_gene_sign-Unnamed_6
Genes (130): ABCA1, ABHD12, ABHD13, ABHD17A, ABHD17B, ABHD17C, ALOX12B, ANGPTL8, APOA1, APOA2, APOA4, APOA5, APOB, APOBEC1, APOC1, APOC3, APOD, APOE, APOL1, APOL2, APOL3, APOL4, APOL5, APOL6, APOLD1, APOM, ATG10, ATG12, ATG5, ATG7, ATM, CLIP3, CTSD, CWH43, DGAT2, DPM1, DPM2, DPM3, GBA1, GLUL, GOLGA7, GOLGA7B, GPAA1, GPLD1, HHAT, HHATL, IRGM, ITGAV, ITGB3, LCAT, LDLR, LEP, LIPG, LRP1, LYPLA1, LYPLA2, LYPLAL1, MAP6D1, MBOAT4, MPPE1, MTTP, NMT1, NMT2, NOTUM, NPC1L1, PCSK9, PEMT, PGAP1, PGAP2, PGAP3, PIGA, PIGB, PIGC, PIGF, PIGG, PIGH, PIGK, PIGL, PIGM, PIGN, PIGO, PIGP, PIGQ, PIGS, PIGT, PIGU, PIGV, PIGW, PIGX, PIGY, PIGZ, PIK3C3, PORCN, PPARA, PPM1A, PPM1B, PPT1, PYURF, RAB3GAP1, RAB3GAP2, SELENOK, SVIP, UGCG, WDR45, WDR45B, WIPI1, WIPI2, ZDHHC1, ZDHHC11, ZDHHC11B, ZDHHC12, ZDHHC14, ZDHHC15, ZDHHC16, ZDHHC17, ZDHHC18, ZDHHC19, ZDHHC2, ZDHHC20, ZDHHC21, ZDHHC22, ZDHHC23, ZDHHC24, ZDHHC3, ZDHHC4, ZDHHC5, ZDHHC6, ZDHHC7, ZDHHC8, ZDHHC9

Column: 41467_2026_76814_MOESM8_ESM.xlsx-Lipid_metabolism_gene_sign-Unnamed_7
Genes (42): ABCA1, ABCA12, ABCA2, ABCA5, ABCA7, ABCG1, ABCG4, ABCG5, ABCG8, ADIPOQ, APOA1, APOA2, APOA4, APOA5, APOB, APOC1, APOC2, APOC3, APOE, APOM, CETP, EGF, GPS2, LAMTOR1, LRP1, NFKBIA, NPC1, NPC2, NR1H2, NR1H3, PLA2G10, PLTP, PON1, PTCH1, SCARB1, SHH, SIRT1, SOAT1, SOAT2, SREBF2, STX12, TTC39B

Column: 41467_2026_76814_MOESM8_ESM.xlsx-Lipid_metabolism_gene_sign-Unnamed_8
Genes (50): ABCA1, ABCB11, ABCG5, ABCG8, ANGPTL3, ANGPTL4, ANGPTL8, APOA1, APOA2, APOA4, APOB, APOC1, APOC2, APOC3, APOE, APOH, CD36, CETP, CYP27A1, CYP7A1, LCAT, LDLR, LDLRAP1, LIPA, LIPC, LIPG, LPA, LPL, LRP1, LRP2, LRPAP1, MYLIP, NCEH1, NPC1, NPC2, OSBPL5, PCSK9, PLTP, SCARB1, SOAT1, SOAT2, SORT1, STAR, STARD3, TSPO, VAPA, VAPB, VDAC1, VDAC2, VDAC3

Column: 41467_2026_76814_MOESM8_ESM.xlsx-Lipid_metabolism_gene_sign-Unnamed_9
Genes (119): ABCC1, ACER1, ACER2, ADORA1, ADORA3, AKT1, AKT2, AKT3, ASAH1, ASAH2, BAX, BCL2, BDKRB2, BID, CERS1, CERS2, CERS3, CERS4, CERS5, CERS6, CTSD, DEGS1, DEGS2, FCER1A, FCER1G, FYN, GAB2, GNA12, GNA13, GNAI1, GNAI2, GNAI3, GNAQ, HRAS, KNG1, KRAS, MAP2K1, MAP2K2, MAP3K5, MAPK1, MAPK10, MAPK11, MAPK12, MAPK13, MAPK14, MAPK3, MAPK8, MAPK9, MS4A2, NFKB1, NOS3, NRAS, NSMAF, OPRD1, PDPK1, PIK3CA, PIK3CB, PIK3CD, PIK3R1, PIK3R2, PIK3R3, PLCB1, PLCB2, PLCB3, PLCB4, PLD1, PLD2, PPP2CA, PPP2CB, PPP2R1A, PPP2R1B, PPP2R2A, PPP2R2B, PPP2R2C, PPP2R2D, PPP2R3A, PPP2R3B, PPP2R3C, PPP2R5A, PPP2R5B, PPP2R5C, PPP2R5D, PPP2R5E, PRKCA, PRKCB, PRKCE, PRKCG, PRKCZ, PTEN, RAC1, RAC2, RAC3, RAF1, RELA, RHOA, ROCK1, ROCK2, S1PR1, S1PR2, S1PR3, S1PR4, S1PR5, SGMS1, SGMS2, SGPL1, SGPP1, SGPP2, SMPD1, SMPD2, SPHK1, SPHK2, SPTLC1, SPTLC2, SPTLC3, TNF, TNFRSF1A, TP53, TRADD, TRAF2

Column: 41467_2026_76814_MOESM8_ESM.xlsx-Lipid_metabolism_gene_sign-Unnamed_10
Genes (74): ACAA1, ACADL, ACADM, ACOX1, ACOX2, ACOX3, ACSBG1, ACSBG2, ACSL1, ACSL3, ACSL4, ACSL5, ACSL6, ADIPOQ, ANGPTL4, APOA1, APOA2, APOA5, APOC3, AQP7, CD36, CPT1A, CPT1B, CPT1C, CPT2, CYP27A1, CYP7A1, CYP8B1, DBI, EHHADH, FABP1, FABP2, FABP3, FABP4, FABP5, FABP6, FABP7, FADS2, GK, GK2, HMGCS1, HMGCS2, ILK, LPL, ME1, ME3, MMP1, NR1H3, OLR1, PCK1, PCK2, PDPK1, PLIN1, PLIN2, PLIN4, PLIN5, PLTP, PPARA, PPARD, PPARG, RXRA, RXRB, RXRG, SCD, SCD5, SCP2, SLC27A1, SLC27A2, SLC27A4, SLC27A5, SLC27A6, SORBS1, UBC, UCP1

Column: 41467_2026_76814_MOESM12_ESM.xlsx-Sup_Fig_8-Unnamed_0
Genes (12): APOE, C1QA, C1QB, C1QC, CTSB, CTSD, FTL, GRN, LGMN, MS4A6E, NPC2, TREM2
